Gene lists read by software from the paper's tables and supplementary files (Rummagene). Names were converted to human gene symbols, whatever the organism studied; row order is not kept.

Genes (5): IFI44L, IRF7, ISG15, RSAD2, MX1
Column: v1.xml-Table_2-Gene_name

Paper: PMC6699901
